Gene lists read by software from the paper's tables and supplementary files (Rummagene). Names were converted to human gene symbols, whatever the organism studied; row order is not kept.

Genes (22): CAPN1, CCL22, CRTAC1, FRAS1, GPR17, HK2, HPSE, LIMS1, MTUS2, MYBPHL, NMRK2, NRIP1, OMA1, PLB1, SYT9, TGM6, TLR3, TNS2, UNC45A, UNC45B, VASN, WNT8B
Column: 12265_2024_Article_10527.nxml-Table_2-Gene

Genes (8): CCL22, CRTAC1, HPSE, MTUS2, TGM6, TNS2, UNC45A, UNC45B
Column: 12265_2024_Article_10527.nxml-Table_3-Variant

Genes (21): CAPN1, CCL22, CRTAC1, FRAS1, HK2, HPSE, LIMS1, MTUS2, MYBPHL, NMRK2, NRIP1, OMA1, PLB1, SYT9, TGM6, TLR3, TNS2, UNC45A, UNC45B, VASN, WNT8B
Column: 12265_2024_10527_MOESM3_ESM.docx-0-Gene

Paper: PMC11634914
